Paper: PMC7673597
Source: Rummagene, which extracts columns of genes from supplementary tables. Genes are given as human symbols even where the study used another organism, and not in the table's order.

Column: 1984-3143-ar-16-2-332.nxml--Gene
Caption: Co., Ltd. Beijing. Primers were designed and synthesized by Shanghai Sangon Biotech Co., Ltd. (**Table 1**)  Primers used for qRT-PCR of ovine Th1 and Th2 cytokinesIL-2ReverseIFN-γTNF-βIL-4IL-5IL-6IL-10GAPDH
Genes (6): GAPDH IL10 IL2 IL4 IL5 IL6
